Paper: PMC6373277
Gene lists read by software from the paper's tables and supplementary files (Rummagene). Names were converted to human gene symbols, whatever the organism studied; row order is not kept.

Column: 439_2018_1966_MOESM2_ESM.docx-0-Gene
Caption: Supplementary material 2 (DOCX 23 KB)
Genes (22): C4B, C4A, C1R, DNASE1, RNASEH2B, C1QC, RNASEH2C, ISG15, DNASE1L3, RNASEH2A, SAMHD1, ACP5, IFIH1, PSMB8, C1QA, ADAR, C1S, FASLG, STING1, RIGI, C1QB, TREX1

Column: 439_2018_1966_MOESM1_ESM.xlsx-Sheet1-Unnamed_1
Caption: Supplementary material 1 Clinical information of all the patients in the study (XLSX 16 KB)
Genes (6): RNASEH2A, DNASE1, C1QC, IFIH1, DNASE1L3, C1S
